Paper: PMC6105627
Gene lists read by software from the paper's tables and supplementary files (Rummagene). Names were converted to human gene symbols, whatever the organism studied; row order is not kept.

Column: PHY2-6-e13831-s001.xlsx-Supplementary_Table_1-Unnamed_1
Caption: were up‐ and down regulated, respectively, in ATII cells in response to CytoMix (Table **S1**)  Table S1. Genes differentially expressed by ATII cells that were exposed to CytoMix alone versus control. Table S2. MSigDB Hallmark gene sets and canonical pathway gene sets upregulated in ATII cells that were exposed to CytoMix alone versus. control. Table S3. MSigDB Hallmark gene sets and canonical pathway gene sets downregulated in ATII cells that were exposed to CytoMix alone versus control. Table S4. Genes differentially expressed by ATII cells that were exposed to MSCs plus CytoMix versus CytoMix alone. Table S5. MSigDB Hallmark gene sets and canonical pathway gene sets upregulated in ATII cells that were exposed to MSCs plus CytoMix versus CytoMix alone. Table S6. TNF‐α signaling genes that are upregulated with CytoMix or MSC exposure. Table S7. MSigDB Hallmark gene sets and canonical pathway gene sets downregulated in ATII cells that were exposed to MSCs and CytoMix compared to CytoMix alone. Table S8. Genes whose expression pattern reverses with MSC exposure in the microarray  Click here for additional data file
Genes (852): TMEM140, DTX4, PLAUR, DOCK4, PECR, TGM2, ZNF165, IFIT5, DTX2, SESN1, SAMHD1, SYNC, BCL10, TPST2, PDE9A, SLCO4A1, SRSF6, TRAPPC6A, CHST2, CDK4, S100A2, ERO1A, SYNJ2, CCL7, RIN2, GPX3, ACAD8, CADM1, ALDH3A1, EYA2, ABHD14A, CLDN10, GBP1, SEPHS1, TGFBR2, DENND5A, RTCA, RAC2, ENO2, SLC7A6, SQSTM1, PBX1, NFKBIE, IFI44, G0S2, EGFL6, CAV1, TMC5, ACOX2, GFPT2, KCNJ15, ENDOD1, TNF, BMAL2, FUT8, CEACAM6, SPSB1, S100A8, SERINC5, GLB1L2, SRD5A3, CTSC, TGIF1, KRT4, NINJ2, PEG10, LACTB2, KRT14, HSPA1B, BZW2, TSPAN12, VPS13C, TBC1D2B, BBC3, NOS2, PITPNC1, CP, ITGA2, NNT, S100A9, PSCA, SNX5, LTB, AP1S2, IL1A, RHOB, IL20RA, HSD17B1, ARHGEF40, WIF1, TNC, CXCL10, NBEA, GPD1L, MARCKS, ATP6V1B2, PHACTR2, ZNF33B, TNFRSF11A, ACACA, CLDN18, EGLN1, EXTL2, CEACAM1, MCAM, SERPINF1, SP140L, ZNF267, RIPK2, CUTA, PCYOX1, AGTPBP1, INHBB, SYT17, ROS1, HSD17B6, CD24, ATP5PO, IL11, MX2, SERPINB9, CCL1, ME3, S100A12, CST6, MTHFD2, CLU, MAFF, TIMP1, GUCY1A1, CAVIN2, PI3, TSPAN13, TNFAIP3, IL2RB, FZD7, FGF2, EBAG9, WARS2, CYP3A5, EPB41L4B, HPGD, RASGRP3, HTRA1, TMEM97, C5, RMC1, ACSM3, TRAF1, TGFBI, CCRL2, TNFAIP2, POP5, NABP1, ACTMAP, UBL3, SCML1, KMT5B, MMP28, MATN2, NR4A2, CCL20, TBX3, ZCCHC2, AGA, IGFBP3, ATP7A, TSPYL4, JADE1, ALDOC, ELF5, RELA, SLC1A1, ALDH1A1, LIMCH1, CCND3, GPX4, COL4A4, CTDSPL, SERPINB1, FTH1, POR, CYP27B1, SMC4, DKK3, IFI6, SDC1, EPHA4, OAS1, TSPAN5, FBP1, KLHL7, MSRB1, PDGFA, MICB, IL12A, SPINK5, AQP5, CCL22, APOBEC3A, TMEM132A, MAGI1, BEX4, CCL4, STYK1, NET1, MCUB, KDR, HLA-G, FABP6, POPDC3, CD2, EMP2, TKT, PPARG, TAF1A, ATP8A1, TBC1D8B, QPRT, VGLL1, XAF1, GPM6A, GALNT1, UPP1, PROCR, SOD2, TFF1, ZFP36, CASD1, SRPX2, UCHL1, MANSC1, EFNA1, SCEL, CYP2B6, SLC34A2, IFI44L, DLC1, SPRR3, SOCS3, SLC11A2, NRP1, HDAC9, TLR3, BMP4, MEGF9, FBXO9, SLC26A4, AKR1C2, MAGEF1, TLR1, ACE2, PSMB9, OXCT1, CBR3, ABHD3, SLC35G2, LPCAT3, IL23A, PLA2G10, COBLL1, RHOBTB2, DYRK3, CD82, SLC39A8, MAGED1, ID3, TRIM21, ARID5B, GLRX, GPR87, FLRT3, MYO1E, ITM2C, PBX3, IFI16, ENTREP1, SELENOW, SLAMF7, ITGAV, IL15RA, FHL2, PLA2G1B, TTC3, CFLAR, LAPTM4B, CREM, USP12, CDCP1, ARL4C, LBH, FOSL1, SLC2A6, STXBP6, GEM, BCAR3, BIRC3, PPP1R9A, FUT3, FEM1B, TPD52L1, CCNL1, SMARCD3, PLA2G4C, SAV1, CDC42EP2, CD40, CCL8, CSPG5, MTMR11, TMEM41B, MCCC1, BPGM, RNF114, EXPH5, NINJ1, MMP10, H2AZ2, IFI35, IER5, GGH, TRIM2, TOX3, ID4, BEAN1, HADH, ABLIM1, H2BC5, CERS6, TSPAN8, KRT6C, APOL6, SLC25A16, ADH7, GLIPR1, NDUFA5, CYB5A, WNT4, SLCO4C1, GPRC5A, CYP39A1, DGKD, PSMA6, STEAP1, CD36, MID1, PLA1A, DSE, FMO2, SULT1A2, BCAT1, IL17RB, ADGRF5, LZTFL1, BAAT, HERC6, NMI, PMAIP1, MYLIP, RRAD, RASSF9, DHCR24, H2BC12, MSC, RETREG1, REXO2, KLHL24, GJA1, CEBPA, GZMA, KANK2, SYNE2, IL15, SAC3D1, ATP1B3, KCTD12, RCAN2, PAPSS2, ARNT2, APOBEC3B, RND1, LAP3, KYNU, APOBEC3G, IFIT3, DDIT4, CKAP2, CXCL8, PPP1R15A, KRT15, SLC1A2, RNF115, CCNB1, NFATC3, FXYD3, SGCE, ELMO2, CYP2C18, CSTA, ROBO1, ATF3, HACD1, VWA1, PSPH, PLEKHA1, TRAM1, DPYSL2, AMIGO2, EID1, RND3, DHCR7, RNF128, PGBD5, PON3, PLLP, KRT5, CENPU, PLAC8, SPIDR, SQOR, PDE4B, PIAS1, OGFRL1, CDC20, MMP7, TYMP, ADGRL2, AGER, CAV2, SOCS1, CD151, SLC46A3, ANKS1A, CXCL9, EIF2AK2, TCN1, AKR1C3, STC1, ST3GAL1, VTCN1, NRGN, MSMB, CCL2, PPM1D, MORC3, PARP12, SLC16A5, NEDD9, TNIP1, GSTA4, NAV3, SPATA7, KAT2B, AIM2, CSRP2, OPTN, HLA-E, GNG12, CROT, ICAM4, BATF3, CDC14B, SERPINB7, FGD6, CD83, HSPA4L, PXMP2, ST3GAL5, MMP3, PLAU, PTPN13, CYFIP2, FBLN5, ACADL, KLK11, RBP1, ISG20, SLC31A2, PRSS23, TM7SF2, HIVEP2, RGL1, RAB40B, PDLIM1, LAMA3, SYNGR3, NXN, LIFR, CA12, GCH1, LRRC1, CSF2, DIXDC1, KRT6A, OAS3, PXDN, ARB2A, LMO3, IL11RA, C8orf33, PSMB10, ADM, CTSH, CXCL1, HSDL2, PTN, BCL2L14, MGP, CYP4B1, PTER, CD3G, RHOH, PTPRG, NDNF, CYP1A1, MBIP, TAGLN2, PTPN4, MCTP1, COL4A3, GLS, EBI3, ACP3, PFKP, CTSE, APOL1, HMGA1, SPATA20, WASF3, KRT17, ALDH1B1, LUM, FGFR2, RNF19B, GGCT, TOR1B, IFITM1, UBFD1, IL32, HERC5, SREBF1, STAT1, PTPRE, OASL, RGS1, EPM2AIP1, IFIT2, SPAG4, NFKBIA, ZMAT3, ADIRF, GRPEL1, GLS2, SACS, OAS2, CXCL13, SUOX, FILIP1L, PLEKHA5, SLC16A7, SELENOP, RIGI, TBC1D2, SLC6A14, SORL1, GGTLC1, ETV7, IL36G, RHOBTB3, FOLR1, LAMC2, GPR171, RBMS3, SP110, GBP2, CARHSP1, AQP4, RAB27B, NR2F2, TCIM, FOXA2, NFE2L3, DDX60, IGFBP2, PDGFC, STEAP4, PPIF, SCP2, DHRS7, PNP, BSPRY, BTN3A1, MET, WTAP, DAPP1, AMPD3, IFIH1, RALA, ATP1A1, SORBS2, UBR7, KLHL21, CD48, PLOD2, CD44, H2BC9, ARHGEF26, PGRMC2, PPFIBP2, TNFAIP6, HES1, CYTIP, IL1B, FAT1, SERPINB4, IRF6, DPY19L1, CTSS, ANAPC15, REV3L, CD55, TEX30, SNPH, VNN2, RSAD2, AQP1, PDP1, LHFPL2, SCD, TMPRSS3, FYCO1, MDK, PLEK2, STAT5A, INPP4B, VAMP5, CHI3L2, SPHK1, ITPKC, BACH1, SPRING1, UBA6, RAB8B, CD9, NCK1, VNN1, THBS1, EDNRA, PTPN1, BTG1, C4BPB, SCTR, SELENBP1, PROM1, SERPING1, ISG15, ZC3H12A, PPP3CA, ITGB8, CYBRD1, SFTPB, PLSCR1, TNFAIP8, SYNE1, CXCL2, EIF3L, TMT1A, OLFML3, COL4A5, ABCA8, MAP2K3, ID1, RAB11FIP2, CXCL11, CD38, MECOM, IMPDH2, GK, TCEAL1, PDLIM2, PIM1, C14orf132, REEP1, CACNA2D2, ASAH1, CLIC3, SFTPD, PROS1, PSD3, IL10RA, LHFPL6, ALDH3A2, GRAMD2B, LIF, ZFP36L2, JAK2, SLC9A7, SLC15A2, EPB41L2, HOPX, PDCD4, MX1, H2BC21, ABCD3, SERPINH1, VEGFC, DUSP5, HYAL1, TGM1, CCND2, PTAFR, RGCC, CDK1, PPIC, WFS1, STOM, CX3CL1, SLC25A28, ITPRID2, LGR4, HILPDA, EDN1, IRF1, IFT57, BANK1, ZNF552, PLPP2, AKAP12, PON2, PRR15L, TNIP2, MT1HL1, DUOX2, CAPN9, IFI27, SEC24A, IL6, NKX2-1, STN1, NOX4, IDO1, ALCAM, NFIB, TMCC1, GAL, PCBP2, NIBAN1, SULT1A1, PPL, SLC16A1, ATP9B, ACAT2, SALL2, TAP1, DPM3, CKS2, AQP3, LPCAT1, GALNT10, CLDND1, AHR, ODAM, SECTM1, MLPH, HK2, SLC22A3, MUC1, UBD, SHMT1, CSF3, COL1A1, TNNC1, LRP6, STK38L, CLIC5, CRIP2, ARHGAP44, PML, BST2, WARS1, TRIM14, TICAM1, SULT1C2, BNIP3, CCR7, SLC26A2, MT2A, ACSF2, MT4, TXNRD1, RALB, APOLD1, QPCT, CCN2, ARHGEF5, EPHX3, CAT, SCUBE2, RLN2, MAP3K8, TNFRSF1B, NRIP3, ZBED2, BEX3, GATA6, ARHGDIB, BAG1, ZBTB10, ANOS1, APOL3, SCARF1, IRF7, SLC25A37, KCTD3, KLF6, NARS2, P2RX4, MEF2C, EFEMP1, ALDH5A1, GMNN, FEM1C, CXCL3, TNFSF10, KLHDC2, AASS, TIMP3, SPRR1B, CASP1, RHBDF2, EREG, NOD2, CCL5, SERPINE2, NUDT4, RARRES2, RP2, GPX2, BLNK, SLC16A3, BBS1, SLCO2A1, SH2B3, IL7R, ME1, C4BPA, STK17A, CLEC2B, CSGALNACT2, GCLC, RAB15, LMCD1

Column: PHY2-6-e13831-s001.xlsx-Supplementary_Table_4-Unnamed_1
Genes (1133): DYNC2LI1, EHF, SLIRP, RGS10, LBH, ADGRA3, WDR44, TMEM14A, TBCC, FUBP3, CCT4, SNX7, NDUFS2, SPCS3, MRPL3, SLC25A32, AKAP11, RNF170, NAA35, NAV3, RWDD2A, SERPINA1, TSC22D3, CHST15, CASP3, NAP1L4, SUCLA2, KPNA2, TRMT1L, CIRBP, DDX52, TBL1XR1, VBP1, ATP5F1A, UBA3, PSMA5, JAM2, AIRIM, TRNAU1AP, NUP54, ITGA2, TRIP4, AP1AR, RP2, OGFOD1, RGS16, PDP1, LACTB2, NOP16, ERCC3, CSTF3, SRR, SEC16A, KYNU, TFB1M, CLK1, MRTFB, ZSCAN31, KTN1, COQ2, PRSS8, SLC33A1, FUT8, AASDHPPT, HDAC1, CXCL13, ATP10D, HNRNPK, DLD, SRRM2, MAEA, MTCH2, FBXW2, PGBD5, BDNF, FIG4, QDPR, SSBP1, MYO1D, GADD45G, FOXO3, NUP37, UBAP2, KLF2, BCL10, PSMC4, BNIP2, MFN1, MINPP1, PUS7, RSRC2, PCNA, BIRC3, TMCC1, CPNE3, MTMR6, CCT5, TMBIM4, NFS1, KIFBP, TRIT1, MRPS17, MRPS35, FMOD, UTP3, MOCOS, TRMT61B, ATMIN, CXCL2, MRPL19, CANT1, IFIT1, PAICS, CYP2B6, NAE1, C10orf88, PRMT3, C1GALT1C1, PCCB, PSMC5, SACM1L, PDHB, SERPINB4, GPALPP1, GLCE, FZD6, PDGFRL, SCNN1B, UBR7, OSER1, RAPGEF6, ZNF200, RAB11FIP1, ACSL3, BPGM, TULP4, VPS4B, ANKRD1, APPBP2, GALNT7, LMO3, BYSL, LRRC59, CEP76, UBR2, SPAG16, GGT5, COA4, WDR12, PPID, SLC12A6, TUBB6, TIGAR, ZMPSTE24, ANGPTL4, DNAJC17, CRK, TRIM14, BAG4, RECQL, CUL5, TUBB3, SMAD1, RSBN1, TEFM, KRIT1, STK17B, TMEM185B, NIP7, CRYZL1, ECHDC3, DNAJC10, TMF1, SFTPB, LIMS2, TRIM26, FASTKD4, HSD17B10, CD33, INTS9, MRPL20, FXYD5, PMVK, EBNA1BP2, TSR1, JRKL, MAP3K8, ZBED4, PCMTD2, CTDSP2, HMBOX1, PPIP5K2, RAB11FIP2, CDKN1C, CENPS, CLK4, TFB2M, SNRNP25, MRPS18A, TMEM33, MMP13, PEX3, GADD45B, EID1, LRBA, DRAM1, DNAAF1, ZNF654, DUSP11, JUNB, PSMA3, SSR3, USP33, MRPL13, NLK, TUBA4A, ACSL5, ANKRD17, MED23, DMXL1, GOSR1, ARMH3, TUBA1C, NR1D1, C6orf120, HIBCH, SRPRB, EFR3A, COMMD3, GULP1, METTL18, PLK3, C2CD2, RCOR1, SERPINE2, IREB2, TRAPPC12, EIF6, ADAT1, SULF1, STAMBP, VANGL1, DPY19L1, ACADM, MANSC1, GTF2H4, CLCN3, CPPED1, CXCL1, CSE1L, HIKESHI, GOT2, BRD2, TLR3, DENND1B, FASTKD2, ENPP4, ZCCHC10, MAP4K5, SLC38A2, KCNG1, EPS8, RORA, SAMM50, NME5, WDR33, MRPL46, LRIF1, ZNF292, CACNA2D2, DHX29, MAPK1IP1L, IMPA2, RNF114, APOBEC3A, SERPINA3, ATP5PB, RPP40, RAB29, ZNF12, THAP1, TMEM131, KIN, PHYH, MGAT4B, TMEM177, MYD88, THUMPD1, RUVBL1, TPCN1, CSTA, YY1AP1, HARS1, C7orf25, PMS1, SRD5A3, UTP20, NRIP3, OLA1, FXYD6, CTH, CRYBG1, PAQR3, TMEM106B, MAGOHB, DNAJC16, MRPS33, FRK, TTC27, MRPL15, PRMT5, TIMM13, IFRD2, PEX11B, UNC50, DDIT4, PDCD6, PIK3R4, ZNF140, MGAT2, PARP6, BAZ1A, ERO1B, ETAA1, DBR1, IFT88, WDR11, CIAPIN1, NUPR1, PSME3, PIGF, LRRC40, USP14, DCAF6, IFITM2, SLC38A1, GID4, SAV1, NSUN5, MTIF2, PAFAH1B1, NDN, ZNF652, CNPY2, EI24, MFSD1, MCMBP, SLC2A10, GOLGA4, WDR43, CCT6A, TBL2, NAT1, GOLT1B, INSIG2, RANBP6, BIK, GTF3C5, TAF1A, GEMIN2, ERLIN2, KRCC1, RIOK2, NFIL3, IGFBP7, HDAC9, PHF21A, U2SURP, AMOTL2, ISG20L2, NT5C2, ARMCX5, PHB1, MEAK7, MAK16, G0S2, LAMA3, CASP7, NR3C2, SLC25A46, GLRX3, TAF11, DCTPP1, EIF1AX, C1RL, DNAAF2, ACAD8, GPR171, SLC30A9, CCN1, MT1X, LOX, VEZF1, MPDU1, RHOBTB1, SMARCA5, MRTO4, LBR, RETREG1, SPG11, H1-0, TENT5C, CRYAB, KLHL9, ALG8, C6orf62, STX12, ZNF267, ANG, MAGOH, ATP11B, KRT16, BRAF, GTF2E1, ZDHHC13, FAM13B, SACS, ANGEL2, FN1, CEP192, ACTR8, DCPH1, EIF2B1, PLA2G4C, EIF3J, SETD5, TXNIP, EPHA2, SCML1, HSPA14, GNPAT, MCM9, UBE2V2, POSTN, ADCY7, PKN2, NPEPPS, TUBB2A, ZBTB38, KIF1B, HES1, IGFBP6, LTN1, LAMC2, FBXL4, ENDOG, CXCL3, BAG5, TGFBI, ATP10A, USO1, HOXA5, GBE1, GZMA, PICALM, UBE3C, OXSM, DDX60, GLRX2, SDAD1, AGGF1, MNAT1, COG2, UBE2G2, KLHL24, P2RX6, IFI44L, MAP9, G3BP1, ZW10, PPCS, GCNT1, CISD1, LIPT1, WBP1L, PGC, CSTF2T, PTRH2, AGER, SPA17, TPRKB, UROS, PBX3, CCT3, APOBEC3B, MRPS31, PALS1, RBM3, TES, AMD1, FAIM, COL4A2, MYO1B, EDN1, TRIM27, APEH, LRRC47, WNT2, TMEM165, TBK1, CCN2, RAN, RINT1, SRSF3, CCT2, USP6NL, TM7SF3, ADRB2, RASGRP3, APOO, SKIC3, SLC6A14, IBTK, SMC5, POLR3F, PBRM1, ARAP2, RIOX2, PSMC3, MEST, TTF2, CCL4, ATR, TSLIG3A, RSRP1, NME6, SYNCRIP, RBM47, GTF2H1, ADSL, KRT7, TSN, GLMN, CCT7, SLC25A13, ANKRA2, TOR1AIP2, ELOC, MED6, PCYOX1, OSMR, JPT1, LPGAT1, HERC5, RUVBL2, KRT6B, EIF2AK3, STK39, SEH1L, GLIPR1, PIGG, CCNA1, DHRS3, CD58, RNASE4, MRS2, PWP1, ANAPC5, MSRB1, CLDN14, SSB, SLFN12, LARS2, UFD1, PIN1, DYNC1H1, MAP4K3, PSMC2, DOLK, ARID5B, CDC73, MRC2, LRPPRC, FOXA1, MATCAP2, TAF2, USP46, DENND4A, STC2, EPS15, ANKRD46, UBE4A, TRAPPC13, ZWINT, PSMD14, SRM, RXYLT1, GET1, DOP1B, WDR3, DNAAF5, TDRD7, VCAN, WASHC4, ETFDH, MRPL12, TMEM50A, NT5DC2, SMARCE1, ACTL6A, HMGB2, RRP15, KLHL7, SSH1, NDNF, JOSD1, GNA13, SLC6A8, SWAP70, VPS13C, EMP2, TRIM32, PTX3, HCCS, MCTP1, WASHC3, SMARCAL1, UPF3B, FASTKD5, IL23A, HERC6, MRPL58, CRY1, BBS10, TRIP6, FXN, PRELID3B, DNAJC9, ARMC1, NUP43, NOP56, HSPA2, ZBED5, CAB39, TRAPPC2, HLTF, EIF5A, ZNF562, PSMD5, NR4A2, CST6, LMCD1, MFSD6, MRM2, FBXO3, ALOX15B, CELF2, EED, DHX9, C3orf52, ZNF274, YWHAB, MINDY3, PNO1, TASOR, RUBCN, THOC7, PTPRK, HEATR3, HEATR1, TRAK2, GNE, MLLT3, SEC23IP, C2CD5, HPS6, TTC19, SLC20A2, SLC25A24, SPAG1, FASTKD1, MTMR9, CLIC2, EIF3B, PRCC, SREK1IP1, ITGA6, FYCO1, IGFBP4, SLC7A11, TUT7, DLAT, TMEM267, IFIT5, DDX5, CYP27B1, ANXA3, POLR1C, KMT5B, FOLR1, ASXL2, MRPS27, INPP5A, IGFBP2, AGPAT5, NMRK1, STXBP3, CTPS1, GTF2F2, GK, BIN3, CYCS, API5, MED13, SRSF6, NOC3L, NDUFS6, ZNF302, HEMK2, UBE2N, NAMPT, TPR, TIMM8B, DPP3, PRRC2C, SMG8, POLR3B, PTER, DOCK4, MEX3D, PPP1CA, ANXA4, MRPL39, H1-2, FASTKD3, VPS45, NDRG1, H2BC21, CCDC68, TPM1, DENR, ATF1, BLNK, TMA16, ENO1, TSNAX, SGMS1, ENC1, CCNL1, USP9X, RCOR3, EIPR1, MAIP1, POMGNT1, NUCB2, NEDD9, ZNF33B, FBXO28, WBP4, UGGT1, ALG5, CBR3, SRSF4, RHOBTB3, PIK3C3, TIMM23, CPT2, PDSS2, MKRN1, PLAA, UBA5, DPM3, OVOL1, UBA6, TNIP3, CCNC, AQR, GALE, PER1, CASD1, SEMA4A, NUP85, YEATS4, NINJ1, SLC28A3, CASP6, CCDC47, TUBA1A, ADNP, TOR4A, PAK1IP1, MED1, TRIM22, LCMT2, MRPS28, CAAP1, BAG2, SETX, STEAP4, MTM1, GMFB, CDC123, LGALS1, MLH1, PSME4, OLFML3, ZNF165, LPCAT1, PDCD5, COMMD8, SGPP1, UFL1, MTREX, LARP4, NSMCE4A, CHD9, SPAG4, TRIM21, PUDP, WIF1, TRIM25, MED7, GLO1, HOXB2, GOLGA2, SFTPC, ARMCX1, QTRT2, EXOC2, TOMM22, HCFC1R1, PIK3IP1, FADD, PRORP, MRFAP1L1, AIM2, CTR9, H2AC8, TRIB1, C12orf43, GCA, PIBF1, DUS4L, WDR70, LMO7, HIRA, PIM1, GRSF1, AKAP12, CGGBP1, NFE2L3, HDAC4, EPPK1, DHCR24, OVOL2, HPS5, VDAC3, CNOT6, RB1CC1, NR4A1, AMMECR1, TRIM5, ZNF189, APPL1, HACD3, PA2G4, JPT2, ZC3H4, EXOC1, IGFBP3, NIT2, CLASP1, PTP4A2, CBR4, TST, FKBP3, EFNB2, SRSF1, ISG15, BRCC3, CMAS, PSMD11, NDUFB2, SNX24, EVI5, ITM2C, AFG2B, ZNHIT6, ABRAXAS2, AREL1, PCNX4, ANKEF1, GTF2H3, EEF1E1, C1orf116, FBXO11, ANKRD49, TNS3, SLC3A2, ING1, ICE2, SERBP1, WDR37, STX7, NDUFAF1, NUP88, RRS1, RLIG1, AGL, PSMD12, LY6E, LMO4, CAND1, CTSO, MT3, RRN3, SLC35E3, CHUK, IMPACT, INTS13, ARFIP1, PLEKHM1, RND1, ZFYVE21, KRR1, RIN2, GAR1, PSMD6, EDNRB, DDX39A, COTL1, BUB3, GTF3C3, TMPRSS4, LYPLA1, SAC3D1, EHHADH, PRKDC, MTUS1, CAV2, RGS20, WWC1, RMND1, FOS, CETN3, USP22, CCL2, PITRM1, FAM110B, PLK2, PTPRE, EOGT, DIMT1, PSMA1, C17orf75, RCN2, HADH, LSM5, GSPT2, TRPC4AP, ZC3H14, MTERF1, HNRNPAB, GLOD4, RND3, SLC2A6, CTSE, RTP4, VPS37B, GTPBP4, MRPL16, NRIP1, STK38, ABCC4, ZNF268, MYO5C, PRRG1, TMC5, ABCE1, XRCC5, ERI2, NACC2, PMP22, RNF111, SPAG11B, OASL, FAM114A2, ALS2CL, XPO1, EIF4EBP1, TSPYL1, RARS1, SNX4, PREPL, SLC35G2, GRPEL1, MRPS18B, ZFYVE16, HSPA5, MORC3, AP5M1, ZFP36, CXCL5, UBE2W, WASHC5, LTBP2, CDC23, FAHD2A, TREX1, TIMP3, NME1, NOCT, VRK1, AIMP2, PYROXD1, GEM, ACACA, FAF2, SRRM1, SLC2A3, HMGN3, RPS6KC1, UPP1, TIPIN, DPP8, METTL1, POLR3K, PSMD1, LGALSL, UCHL5, PRKD3, SLC44A4, KIDINS220, NEK4, PPA2, TNFSF10, PSMG1, WDR47, CDK8, MED17, NUP205, TUBB4B, SRSF10, FRYL, UTP14C, PAXIP1, IL17RB, DDIT3, MCTS1, DYNC1LI1, SKIC8, RFXANK, ESYT1, TBCCD1, CEP70, CAMSAP2, NSL1, TMX2, UEVLD, RBM12, PIK3C2A, ICE1, DKC1, SNX19, DCBLD2, KIAA0232, NUBP1, STARD13, RAB1A, ATP6V1B2, RMDN1, BST2, NDUFA5, TSPYL5, MMP10, SLC35A5, KRT17, SNRPD1, NOL11, PCTP, RBP1, NABP1, ID2, ZNF468, HSPA6, CAPZA2, TXNDC9, SFT2D2, NAA15, TRIB2, MICU2, UNC119, CUL4A, RLF, H1-10, DLC1, FZD5, SLC38A6, VPS26A, FPGT, RNF14, DNAJB6, PPARA, DERA, DYRK3, GPX2, FANCL, KRT19, AEBP1, UTP11, NUP133, MYC, MIS12, FKBP10, MBD4, ATIC, COPS5, WDR18, ATP13A3, ARL4C, COQ3, TUBA1B, EIF2S1, CRNKL1, IARS1, ZNF195, ASAP2, SLAMF7, MTERF3, SCAF4, TENT5A, RALGAPA1, C1QBP, ASF1A, BHLHE40, TUBG1, ASCC3, KPNA4, SPSB1, EIF4E, DDX1, TXNRD1, CHI3L2

Column: PHY2-6-e13831-s001.xlsx-Supplementary_Table_6-TNF_pathway_genes_up-regulated_by_CytoMix
Genes (78): MARCKS, PPP1R15A, CSF2, PDE4B, CCL20, IL1B, RIGI, MAP3K8, TNFAIP6, TNFAIP8, CCRL2, IFIH1, KLF6, TAP1, ATF3, SPHK1, CXCL10, GCH1, SPSB1, CCL2, CCNL1, G0S2, FOSL1, IL1A, MAP2K3, DENND5A, RNF19B, EDN1, BIRC3, CCL5, IL7R, TNF, CXCL3, RELA, CXCL2, TNFAIP2, NFKBIE, IRF1, CCL4, CD83, GEM, DUSP5, BTG1, RHOB, NR4A2, MAFF, SOCS3, CXCL11, NFKBIA, IL23A, KYNU, TNFAIP3, ZFP36, IER5, IFIT2, MSC, TNC, IL6, PLAU, NINJ1, ZBTB10, ZC3H12A, CD44, CXCL1, RIPK2, SLC2A6, TRAF1, SQSTM1, SOD2, LIF, STAT5A, PLAUR, TNIP1, CFLAR, GFPT2, IL15RA, TGIF1, TNIP2

Column: PHY2-6-e13831-s001.xlsx-Supplementary_Table_6-TNF_pathway_genes_up-regulated_by_MSCs
Genes (19): HES1, PER1, JUNB, KLF2, SPSB1, NFIL3, PTX3, ZFP36, CCNL1, NR4A1, GADD45B, NINJ1, SLC2A3, BHLHE40, ID2, G0S2, NR4A2, FOS, GEM

Column: PHY2-6-e13831-s001.xlsx-Supplementary_Table_6-TNF_pathway_genes_up-regulated_by_both_CytoMix_and_by_MSCs
Genes (7): ZFP36, GEM, SPSB1, NR4A2, G0S2, CCNL1, NINJ1

Column: PHY2-6-e13831-s001.xlsx-Supplementary_Table_8-ATII_cell_genes_down-regulated_by_CytoMix_but_up-regulatd_by_MSCs
Genes (31): TGFBI, PBX3, SFTPB, HES1, CST6, OLFML3, DPM3, IGFBP2, CSTA, SERPINE2, MMP10, LBH, FOLR1, DLC1, LMCD1, KLHL24, GPX2, CCN2, TIMP3, LAMA3, NDNF, RBP1, EMP2, CTSE, WIF1, ITM2C, AGER, CACNA2D2, ARL4C, CYP2B6, KRT17

Column: PHY2-6-e13831-s001.xlsx-Supplementary_Table_8-ATII_cell_genes_up-regulated_by_CytoMix_but_down-regulatd_by_MSCs
Genes (65): TLR3, CXCL1, ZNF267, CBR3, KYNU, ITGA2, CXCL3, MAP3K8, TRIM14, BCL10, TRIM21, RNF114, ZNF165, GZMA, IL23A, PTER, SRD5A3, RND3, GRPEL1, ATP6V1B2, MCTP1, SLC35G2, HERC6, TNFSF10, MSRB1, SERPINB4, RASGRP3, IFIT5, TAF1A, SLAMF7, GPR171, HDAC9, TXNRD1, DDX60, RND1, GK, ARID5B, AIM2, PDP1, UBA6, NFE2L3, SAV1, BPGM, CHI3L2, NAV3, BIRC3, CCL2, SLC6A14, PLA2G4C, MORC3, IL17RB, SLC2A6, SACS, NABP1, CXCL13, BLNK, STEAP4, GLIPR1, CXCL2, FUT8, DOCK4, CCL4, PGBD5, RP2, EDN1
